Paper: PMC11705446
Gene lists read by software from the paper's tables and supplementary files (Rummagene). Names were converted to human gene symbols, whatever the organism studied; row order is not kept.

Column: CAI2-4-e142.nxml-Table_3-Gene
Genes (15): DMGDH, TGFBI, COL6A6, GNA11, NYNRIN, CHST11, ERCC4, KCNN3, ABCB6, ZBTB38, NAMPT, NOTCH3, TNFRSF13B, CTDSP1, POLN
